Paper: PMC11007105
Source: Rummagene, which extracts columns of genes from supplementary tables. Genes are given as human symbols even where the study used another organism, and not in the table's order.

Column: DataSheet_2.xlsx-Table_S2-Unnamed_1
Genes (8): CCL28, CCL3, CCL4, CCL7, CX3CL1, IL17C, TGFA, VEGFA
